Paper: PMC11449698
Source: Rummagene, which extracts columns of genes from supplementary tables. Genes are given as human symbols even where the study used another organism, and not in the table's order.

Column: fcvm-11-1442098.nxml-Table_1-Gene
Genes (5): GAPDH, METTL3, YTHDF1, YTHDF2, YTHDF3
